Gene lists read by software from the paper's tables and supplementary files (Rummagene). Names were converted to human gene symbols, whatever the organism studied; row order is not kept.

Genes (8): COL1A1, COL3A1, DCN, ELN, MMP1, TGFB1, TNC, VEGFA
Column: TERM-13-1316-s003.xlsx-Sheet1-Gene_Abbreviation
Caption: the 2−ΔΔCt method. A complete list of the probes used is included in Table **S1**  Table S1. List of TaqMan Probes (ThermoFisher Scientific)  Click here for additional data file

Paper: PMC6771722
